Paper: PMC7900988
Gene lists read by software from the paper's tables and supplementary files (Rummagene). Names were converted to human gene symbols, whatever the organism studied; row order is not kept.

Column: JNE-33-e12920.nxml--Target
Caption: Whole cell lysate extraction was performed as described previously. **2**  Western immunoblotting antibodiesCRTC1CRTC2CRTC3pCREBCREBGAPDHHDAC1α‐TubulinVinculin
Genes (6): CRTC3 CRTC1 CRTC2 HDAC1 GAPDH CREB1
